Paper: PMC6997584
Source: Rummagene, which extracts columns of genes from supplementary tables. Genes are given as human symbols even where the study used another organism, and not in the table's order.

Column: mmc1.docx-2-Table_S3_Differentially_regulated_genes_in_four_fibrosis_stages_F1_F2_F3_and_F4_Genes_up_or_down_regulated_in_only_one_group_are_listed_in_the_table
Caption: Multimedia component 1
Genes (78): ANKRD17, ARSH, C7, CCDC88C, CD300LB, CD8B, CLGN, CLPB, CPO, CSDE1, CSF1R, CTSD, DEGS2, DGAT1, EDA, ENO3, FGD4, FOLR2, FOXD4L3, GAST, GIMAP2, GON4L, GPX6, GSTO2, GZMM, HOXA7, HP, HPS1, IL13RA2, IMP3, JAML, KAT7, KPNB1, KRTAP19-5, LDHAL6B, LEPROT, LRRC52, LYG2, LYSMD3, MARVELD3, MEF2A, MRPS25, MSTO1, MUC2, MYO5A, NPAS3, NUTM2F, OR2D3, PKNOX2, PLEKHA7, PPM1H, PRKCB, PRMT2, RACK1, RAD51C, RASSF1, RCAN3, RPGR, S100A13, S1PR5, SAT2, SCN7A, SERPINB6, SLC4A5, SNRPB2, SOCS2, SP2, SPATA6, ST13, TNPO3, UNC5D, UROD, USP33, VHL, VPS11, WRN, ZBTB6, ZNF692

Column: mmc1.docx-2-Table_S3_Differentially_regulated_genes_in_four_fibrosis_stages_F1_F2_F3_and_F4_Genes_up_or_down_regulated_in_only_one_group_are_listed_in_the_table_1
Caption: Multimedia component 1
Genes (69): ANKRD17, ARSH, C7, CCDC88C, CD300LB, CD8B, CLGN, CPO, CSF1R, CTSD, DEGS2, DGAT1, EDA, ENO3, FGD4, FOXD4L3, GAST, GIMAP2, GON4L, GPX6, GSTO2, GZMM, HOXA7, HP, HPS1, IL13RA2, JAML, KAT7, KPNB1, LDHAL6B, LEPROT, LRRC52, LYG2, MARVELD3, MEF2A, MRPS25, MSTO1, MUC2, MYO5A, NUTM2F, OR2D3, PKNOX2, PLEKHA7, PPM1H, PRKCB, PRMT2, RACK1, RAD51C, RASSF1, RCAN3, RPGR, S100A13, S1PR5, SAT2, SCN7A, SERPINB6, SLC4A5, SNRPB2, SOCS2, SP2, SPATA6, TNPO3, UNC5D, USP33, VHL, VPS11, WRN, ZBTB6, ZNF692
